Paper: PMC10204254
Source: Rummagene, which extracts columns of genes from supplementary tables. Genes are given as human symbols even where the study used another organism, and not in the table's order.

Column: 12957_2023_Article_3013.nxml--Markers
Caption: survival time (Fig. 5B). The CIBERSORT analysis results displayed higher contents of activated memory CD**4**  Relationship between TREM-1 and immune cell markersLow median (IQR)CD8 + T cellsCD8ACD8BT cell (general)CD3DCD3ECD2B cellsCD19CD79AMonocytesCD86CSF1RTAMCCL2CD68IL10M1 macrophagesNOS2IRF5PTGS2M2 macrophagesCD163VSIG4MS4A4ANeutrophilsCD66bCD11bCCR7NK cellsKIR2DL1KIR2DL3KIR2DL4KIR3DL1Dendritic cellHLA-DQB1HLA-DPB1HLA-DRABDCA-1BDCA-4CD11cTh1TBX21STAT4STAT1INF-γTNF-αTh2GATA3STAT6STAT5AIL13TfhBCL6Th17STAT3TregsFOXP3CCR8STAT5BTGF-βT cell exhaustionPD-1CTLA4LAG3TIM-3GZMB
Genes (43): BCL6 CCL2 CCR7 CCR8 CD163 CD19 CD2 CD3D CD3E CD68 CD79A CD86 CD8A CD8B CEACAM8 CSF1R CTLA4 FOXP3 GATA3 GZMB HLA-DPB1 HLA-DQB1 HLA-DRA IL10 IL13 IRF5 KIR2DL1 KIR2DL3 KIR2DL4 KIR3DL1 LAG3 MS4A4A NOS2 PTGS2 STAT1 STAT3 STAT4 STAT5A STAT5B STAT6 STIM1 TBX21 VSIG4
